Paper: PMC5736707
Source: Rummagene, which extracts columns of genes from supplementary tables. Genes are given as human symbols even where the study used another organism, and not in the table's order.

Column: 41467_2017_2329_MOESM8_ESM.xlsx-Supplementary_Data_6-Unnamed_12
Caption: for enrichment of well-characterized gene sets representing lymphocyte cellular functions and processes (Supplementary Data **6**)  Supplementary Data 6
Genes (34): IL2RB ADAM8 GPR183 ADA MN1 CD69 CST7 H2AC6 TNFRSF9 CDKN2B CCL4 AICDA BIK CAPG SLC1A4 ARPC1B CD83 AREG AHNAK2 CD1C PDLIM7 ASPM CD200 ENC1 CCNE1 MYC CCL5 COL1A1 DUSP2 CCL3 APOD ITGB2 HOMER2 DUSP5

Column: 41467_2017_2329_MOESM8_ESM.xlsx-Supplementary_Data_6-Unnamed_13
Caption: for enrichment of well-characterized gene sets representing lymphocyte cellular functions and processes (Supplementary Data **6**)  Supplementary Data 6
Genes (34): CCL3 CAPG IER5 SOCS3 HMMR CD83 COL4A2 BBC3 VEGFA PYCR1 PCLAF CD300C FCER2 H2AC6 CCL4 ETV5 DUSP2 NR4A2 F5 PIF1 CXCR3 CD69 PITPNC1 SLC25A19 IL10 CAMK2D NCF2 CDC25A CAMP CD40LG BACE2 DUSP5 GPR183 HK2

Column: 41467_2017_2329_MOESM8_ESM.xlsx-Supplementary_Data_6-Unnamed_14
Caption: for enrichment of well-characterized gene sets representing lymphocyte cellular functions and processes (Supplementary Data **6**)  Supplementary Data 6
Genes (34): CHI3L2 TOP2A GFI1 CDKN2B MYC CTLA4 PDGFA GEM CCL3 MELK RHOC H2AC6 LCK DUSP4 IL2RB CDKN2C DUSP5 NCF2 HK2 RRM2 CDC25A EGR2 RAC2 CD200 NR4A3 CCL4 CST7 CD83 EGR3 MS4A1 RCN1 JUP CNTNAP1 NINJ1

Column: 41467_2017_2329_MOESM8_ESM.xlsx-Supplementary_Data_6-Unnamed_15
Caption: for enrichment of well-characterized gene sets representing lymphocyte cellular functions and processes (Supplementary Data **6**)  Supplementary Data 6
Genes (28): MKI67 GYPC COL1A2 SERPINE2 PLEK PRSS1 S100A4 E2F7 BCAR3 WNT5B KIF15 DUSP5 FABP5 TAGLN LCK PKIG ITGAX LAG3 CD200 AREG FOSL2 MELK IL21R PRORP RRM2 PNOC CCL4 DUSP2

Column: 41467_2017_2329_MOESM8_ESM.xlsx-Supplementary_Data_6-Unnamed_16
Caption: for enrichment of well-characterized gene sets representing lymphocyte cellular functions and processes (Supplementary Data **6**)  Supplementary Data 6
Genes (22): SLCO4A1 CD83 RGS11 ADAP2 DUSP5 EGR3 H2BC12 CD40LG NR4A1 NAB2 IL10 EPB41L4A NR4A3 TLR10 GPR183 COL4A2 SFTPB PERP DENND2B POU3F1 HK2 P2RX5

Column: 41467_2017_2329_MOESM8_ESM.xlsx-Supplementary_Data_6-Unnamed_17
Caption: for enrichment of well-characterized gene sets representing lymphocyte cellular functions and processes (Supplementary Data **6**)  Supplementary Data 6
Genes (14): HMMR CD83 HACD1 DUSP2 FCRL2 JPT1 SECTM1 SLAMF7 IL10 TAGLN HMOX1 SOBP FILIP1L MYC

Column: 41467_2017_2329_MOESM8_ESM.xlsx-Supplementary_Data_6-Unnamed_18
Caption: for enrichment of well-characterized gene sets representing lymphocyte cellular functions and processes (Supplementary Data **6**)  Supplementary Data 6
Genes (13): RHOC TGFBI TNFRSF17 GYPC IL2RB NAB2 FLT1 SLC2A3 GPR183 IL4R LTA CAMK2D GFI1

Column: 41467_2017_2329_MOESM8_ESM.xlsx-Supplementary_Data_6-Unnamed_19
Caption: for enrichment of well-characterized gene sets representing lymphocyte cellular functions and processes (Supplementary Data **6**)  Supplementary Data 6
Genes (12): FOSL2 LTA ASB13 TNS4 ZC3HAV1L TLR10 SOCS3 IL17RB NCF2 PLEK NR4A3 MN1

Column: 41467_2017_2329_MOESM8_ESM.xlsx-Supplementary_Data_6-Unnamed_20
Caption: for enrichment of well-characterized gene sets representing lymphocyte cellular functions and processes (Supplementary Data **6**)  Supplementary Data 6
Genes (11): NCF2 PDGFA RAD51 PLPP3 GPR183 SLC2A14 VEGFA BSPRY PLEK GZMB MS4A1

Column: 41467_2017_2329_MOESM8_ESM.xlsx-Supplementary_Data_6-Unnamed_21
Caption: for enrichment of well-characterized gene sets representing lymphocyte cellular functions and processes (Supplementary Data **6**)  Supplementary Data 6
Genes (10): RGS10 IL10 MYC PHACTR1 ADAM8 IL21R CAV1 PRRG4 SLC2A3 SOCS3

Column: 41467_2017_2329_MOESM8_ESM.xlsx-Supplementary_Data_6-Unnamed_22
Caption: for enrichment of well-characterized gene sets representing lymphocyte cellular functions and processes (Supplementary Data **6**)  Supplementary Data 6
Genes (9): SBK1 SLAMF7 SPAG4 NPM3 IL21R PLEK ACP3 CCL3 BBC3

Column: 41467_2017_2329_MOESM8_ESM.xlsx-Supplementary_Data_6-Unnamed_23
Caption: for enrichment of well-characterized gene sets representing lymphocyte cellular functions and processes (Supplementary Data **6**)  Supplementary Data 6
Genes (8): TLCD1 P2RX5 HK2 MYC LY96 SRGN FCRL2 SYNPO

Column: 41467_2017_2329_MOESM8_ESM.xlsx-Supplementary_Data_6-Unnamed_24
Caption: for enrichment of well-characterized gene sets representing lymphocyte cellular functions and processes (Supplementary Data **6**)  Supplementary Data 6
Genes (8): ITPKA TGFBI ZNF703 FOSL2 LRG1 RAC2 NR4A2 PTMS

Column: 41467_2017_2329_MOESM4_ESM.xlsx-Supplementary_Data_2-Unnamed_4; 41467_2017_2329_MOESM4_ESM.xlsx-Supplementary_Data_2-Unnamed_20
Caption: two clinical cohorts (Mann–Whitney P = 0.156). Across the 61 pre-treatment samples, we observed **2**  Supplementary Data 2
Genes (49): MGA IKZF3 SETD2 TRAF2 CHD2 BCOR SF3B1 NOTCH1 KRAS H1-4 MED12 PTPN11 DDX3X FBXW7 CCND2 IGLL5 ZC3H18 CDKN1B MAP2K1 CARD11 SPEN CHEK2 MED1 KLHL6 BRAF ASXL1 BRCC3 ARID1A NRAS ANKHD1 EGR2 BAZ2A MYD88 TP53 ZMYM3 ATM CNOT3 GNB1 ATRX BAX XPO1 ZNF292 POT1 BIRC3 FAM50A NKAP RPS15 IRF4 SAMHD1

Column: 41467_2017_2329_MOESM6_ESM.xlsx-Supplementary_Data_4-Unnamed_1
Caption: and NF-κB pathways at both clonal and subclonal frequencies (Supplementary Fig. 2a, Supplementary Data **4**)  Supplementary Data 4
Genes (16): MYD88 KRAS MAP2K2 XIAP CARD11 TRAF2 ZAP70 NFKB2 LTB VCAM1 CARD14 MAP2K1 NRAS ATM BCL2 BIRC3

Column: 41467_2017_2329_MOESM7_ESM.xlsx-Supplementary_Data_5-Supplementary_Data_5_Differentially_expressed_genes
Caption: Comparing baseline to on-treatment samples, we identified 6**5**  Supplementary Data 5
Genes (615): CD101 TC2N PNMA5 GALNT6 NPM3 PPEF1 FAM81A DUSP4 MYO6 CYP2W1 DNASE1L3 PRSS1 SPMIP7 CD300LB SLA2 C12orf42 RAG1 TLR10 AKAP5 ANXA4 GRAMD4 UGT2B17 UCHL1 ADHFE1 TPTE2 LCN6 PYCR1 SLC2A3 ADAP2 TNFRSF13B MOK SLC35B2 CD300LF ZBTB32 CNTNAP1 PHLDB1 SEMA4A DUSP2 SYNPO DBI BCAR3 COCH ASPNAT SNCA THEMIS HAVCR2 FCRL3 FCER2 DAZL EGR2 NPTX1 S100A4 CCDC136 EPHX3 FBXO27 DENND2B NAB2 CFAP263 MAPK4 TESMIN PTPRF CHEK2 NLRP4 XPNPEP2 TBXA2R SLC4A11 SUSD1 TNR SPTA1 LCK NCF2 OSCAR CYP27B1 SLC1A4 IL4R SCAMP5 TYROBP PLEK IER5 MT1F DUSP26 ARSG WNT8B RASAL1 CYGB MT2A TLN2 ZBTB16 FILIP1L ARMC9 GADD45G NQO1 PIGR RMI2 P2RX5 IFIT3 RUNDC3A LILRB4 AREG KLHL35 WNT10B CAV1 P2RX7 PLPP5 CHDH TKTL1 NOL3 CAPG CEP170B ZNF534 IGF2BP3 KCNH2 CHI3L2 SLC25A19 HLA-DOB FSBP ARHGAP20 ENC1 FOXC1 ETV5 GYPC COL1A2 CTLA4 DUOX2 SEPTIN5 AURKB PRORP MT1X LGALS9C WNT5B EPS8L2 RAC2 PCLAF GNA11 TP53I11 NUGGC MEGF10 CD69 MGAT4B EFCAB12 ADAM8 LRRC20 NUCB2 DIAPH3 ADARB1 CEACAM19 CCNE1 FCRL2 DEPP1 AICDA ITGAD F5 CGN SAMD7 HBA1 NTNG1 RPRML TMEM119 VXN HACD1 FBP1 STING1 C2orf76 MDK ZDHHC14 MAPK11 CAMK2D PTGIR ANKDD1B SPAG4 CDKN2B CARMIL3 ADGRG5 CHAC1 TMEM156 SRMS FLT1 GPR137C ANKRD6 ZP1 SLC16A9 STUM FXYD1 C1QTNF9B KNL1 MICAL2 JUP CASS4 TMEM176A FOLR2 SYT17 IQSEC2 NR4A3 EVI2A RSPO1 SELE GPR137B GPR183 SLAMF7 TNS4 DLL3 METRNL CSGALNACT1 BUB1B HMMR PLPP3 PCDHB14 GSDMA TAGLN TNFRSF17 GPR84 KIF15 FABP5 NRARP MPST MMP17 ADAMTSL3 MS4A14 E2F7 LRRC66 SLC29A1 GEM H1-5 SOX8 SLC2A14 CACNA1D SYNGR3 PLS1 TIGIT ZNF703 PDK4 DNAI3 CDKN2C RHBDL1 HERC5 SFTPB ARHGEF40 TLE6 CPNE5 CST7 PNMA6A FBXL16 SLC35G6 PAQR6 GPR160 VSTM5 RHPN1 DUS2 BNIP5 SMIM14 GNLY KCNK9 CMKLR1 MN1 CBX2 GCM1 FRMPD1 SERPINE2 PNOC ASPM CKS2 PLEKHH3 LCN15 KLK4 CFAP91 KCNQ5 PKIB AKAP6 ADAP1 SCGB3A2 CXCL10 RTN2 UGT2B15 KL LGALS3 LGALS9B MYCN ZNF860 NICOL1 ASB2 CES4A HTRA3 SEMA7A CD1C IL17RB GPC2 SOCS3 ZDHHC19 GFI1 TXNRD3 PDCD1 RND2 REEP2 ADM2 ICAM5 COL8A2 WNT7B TNFRSF9 NR4A1 CAVIN1 TROAP GPSM1 CNPY1 UTS2 PINLYP SSBP3 PTMS BLMH MCF2 IMMP2L CD300C SLCO5A1 MRC2 LDLRAD3 MKI67 CD200 ZNF593 ITPKA SLC14A1 CCDC68 TP53INP2 RCN1 FNDC10 PHACTR1 PRCD RBFOX2 ADCY4 MRPL51 BBC3 CACNA1E DERL3 TMEM31 FSTL4 BCL7A SMAD3 NFAM1 CHL1 SCARF1 DIPK1B TLCD1 SCN2A BTBD19 THSD7B ROPN1 PLCD3 NSG2 PLEKHA7 SOX10 SELENOM BAIAP3 TP73 SLC4A1 RAB38 TGFBI ODAD3 H2AC6 PAQR4 TNF FXYD7 TFDP1 PLA1A LRRC49 MYC MS4A7 FAM228A RCBTB2 CD83 SALL2 DUSP5 LGI4 CKB FMO1 LCN8 GPX1 SRGN CMTM3 CLDN4 TLL2 ARPC1B MELK KCNA2 SMAD1 B4GALT2 SBK1 ASTL HMOX1 TOX2 PDE6G NIBAN2 CDH24 REEP6 RHOC ITGB2 SLC37A2 ZNF70 CCDC102A PLD5 DPF3 NINJ1 FTCDNL1 IGFLR1 GPR34 ZNF681 MS4A1 CDC25A EPB41L4A CACNA1B H2BC4 AMER1 TNFRSF8 PDGFB LRRC31 IL6R SLCO4A1 CXCR3 ZNF629 RGS10 HK2 RASGRF1 RASD1 EAF2 RND1 OSBPL3 COL4A2 NOP10 SOBP TMEM108 BSPRY RAD51 PKIG THEM5 TF DNAJC28 MYH15 SPTBN2 RYR1 CFAP251 ATOH7 CENPM CAMP MUCL3 NR4A2 VEGFA ACP3 IL21R CHRNA7 DIXDC1 CPT1C KCNG1 LRRIQ4 HRK KLHL30 DHRS3 SLC15A2 MTHFD2 LILRA4 TP53I3 MSTN ITGA5 CNN3 NXPH4 ABHD12B MPEG1 KREMEN2 HS3ST1 PRELP PIF1 HCST PHLDA3 LY96 HMGB3 MS4A6A ICOS GAL3ST1 TLDC2 RASGRP3 RGS11 RNASE6 CDCA7 KCNH8 GJD3 TOP2A DIRAS1 LGR6 RAB37 SECTM1 TEKT1 LTA LAG3 ASAP3 AGMAT LILRA1 GLDN TMEM176B LRG1 CD151 MS4A4A ACP5 ZC3HAV1L FBN1 GNG8 MAP1LC3A RGCC RRM2 CLDN7 EDN3 PCDHGA1 LCN10 DNAJC5B CD40LG ITPRIPL2 TYMS GLYATL2 CA2 RIMBP3C NCR3 SCML4 CLEC4C HOMER2 PDGFA CD276 XKRX AOC1 SLC22A4 JPT1 CLEC3B NWD1 CD99 PRRG4 CERK IL10 CRACR2B FMOD EIF4E3 ACOXL RPP25 AHNAK2 SLC16A8 PLVAP TAS1R3 FOSL2 MVB12B PERP IGFBP4 ZNF385A RPS6KL1 HYAL3 CENPW DPEP1 PLD4 NYAP2 SYNGR1 KIAA0513 TAMALIN POU3F1 ANKRD13B CKAP4 MS4A4E APOBEC3H IL2RB WNT1 ABRACL BACE2 PITPNC1 PDLIM7 CTF1 HID1 TBX21 ZSCAN20 SLC4A9 LRRN3 IGLL5 CPT1A HSF4 TTC34 NT5M SELP KBTBD8 UBE2E2 ZMYND12 STAG3 ZC3H12B TMEM89 LTK DYSF ASB13 PXYLP1 RIMS3 TAC3 BIK ADA HAPLN3 ACKR3 MISP3 SLC29A4 PPT2 FXYD6 ITGAX COL1A1 NIBAN1 KCNMB4 LRFN4 NFATC4 EGR3 PLA2G1B VWA7 SLC4A8 SLC5A5 MARVELD1 FAIM2 H2BC12 MFAP4 GZMB APOD E2F1

Column: 41467_2017_2329_MOESM7_ESM.xlsx-Supplementary_Data_5-Unnamed_1
Caption: Comparing baseline to on-treatment samples, we identified 6**5**  Supplementary Data 5
Genes (629): EIF4E3 HTRA3 ZNF681 PLD5 GJD3 HBA1 CCDC136 CERK PLPP3 TP73 IER5 NUGGC FLT1 GPSM1 MS4A4A LCK NR4A3 AMER1 SLC2A3 ODAD3 CAPG CHAC1 ITGAX THEM5 LRFN4 ZNF70 PCLAF NCR3 SMAD3 MS4A1 CENPW NLRP4 TBXA2R RIMBP3C FXYD1 NOL3 IL2RB CHL1 HERC5 SLA2 WNT7B HAVCR2 MS4A7 RBFOX2 SNCA RAC2 SOBP CFAP91 REEP2 CCL4 H2AC12 TP53I3 FBXO27 FMOD DUSP4 E2F7 FNDC10 ITPRIPL2 RPRML FILIP1L ASAP3 GFI1 GAL3ST1 RPS6KL1 ZNF534 MAPK11 RNASE6 AURKB FBP1 SEPTIN5 ZNF860 CPNE5 ADM2 PIGR H2AC14 NFATC4 THSD7B PLEK OSCAR KLK4 JPT1 VWA7 H3C11 IGF2BP3 ADHFE1 ADARB1 WNT1 LGALS3 CD40LG RAG1 TLCD1 GZMB TLN2 IMMP2L TNFRSF13B ASPNAT TNFRSF9 STING1 CD1C UCHL1 ARMC9 CPT1A TAS1R3 KCNG1 COL1A2 SLCO5A1 WNT8B SALL2 COL8A2 CMKLR1 PITPNC1 NR4A1 BBC3 SLC29A4 DPF3 RHPN1 CAMP SUSD1 SERPINE2 CACNA1B B4GALT2 CXCR3 ZNF385A GNA11 XPNPEP2 ENC1 ACKR3 CGN ASB2 HMGB3 EPS8L2 IL4R TOP2A FAM228A PRSS1 GPR137B ADGRG5 GLDN SFTPB H2BC12 MAP1LC3A SELP CCDC102A FSBP ZNF629 HYAL3 LY96 NICOL1 PPT2 TEKT1 H2AC6 MUCL3 DUSP26 KIAA0513 CHI3L2 MEGF10 PRELP PLEKHA7 XKRX HS3ST1 KIF15 SCARF1 LILRB4 ITPKA PXYLP1 RPP25 LGALS9B MRPL51 CCL3 ATOH7 FBXL16 ZNF593 AOC1 SLC16A9 CNN3 LRRC20 ZC3HAV1L SCML4 CDKN2B S100A4 CACNA1D CARMIL3 PDE6G CKB SYNGR3 IL6R CCDC68 RUNDC3A BIK KCNA2 COCH SLC16A8 ROPN1 SOCS3 MKI67 IGLL5 MT2A ADAP2 SLC4A8 VEGFA IGFBP4 KLHL35 SELE COL1A1 RIMBP3B CD300C TNR TAMALIN THEMIS NIBAN2 PAQR6 FOXC1 SSTR3 PERP CACNA1E ACOXL RASD1 HK2 TYROBP SLC4A9 NBL1 BCAR3 CCNE1 NINJ1 TTC34 FSTL4 RGS11 ASTL OSBPL3 AKAP5 MAPK4 LCN10 GLYATL2 WNT5B DNAJC28 PNMA5 ITGA5 MT1F FOLR2 KCNH2 PDGFB ZBTB16 EVI2A EGR3 MVB12B NFAM1 TESMIN CKAP4 COL4A2 GALNT6 MS4A6A SYNPO LTK CD200 ADCY4 NYAP2 CBX2 NRARP CENPM KNL1 ICOS STAG3 MRC2 DIRAS1 SSBP3 SEMA4A LRRC31 DAZL UBE2E2 PDLIM7 SYT17 SLC22A4 BCL7A SLC15A2 SOX8 SECTM1 CAMK2D DPEP1 GYPC TNFRSF17 CA2 FRMPD1 FOSL2 KCNH8 SELENOM UTS2 POU3F1 CHDH SOX10 TMEM176A SRMS METRNL CNPY1 SLC5A5 PTPRF NXPH4 HLA-DOB MOK ANKDD1B DLL3 IL21R IGFLR1 NSG2 STUM NOP10 SLC29A1 TAC3 PRRG4 TOX2 TF SCN2A NR4A2 RASGRF1 DHRS3 NUCB2 SPAG4 IQSEC2 BLMH LILRA4 GRAMD4 RGCC MACF1 CDH24 DUSP5 ZNF703 DENND2B LDLRAD3 SPTBN2 REEP6 CEACAM19 UGT2B17 SMAD1 SCAMP5 TGFBI PINLYP RHOC P2RX7 FCER2 C2orf76 ICAM5 ZBTB32 P2RX5 PHLDA3 AICDA MN1 MPEG1 CSGALNACT1 DUSP2 RMI2 KLHL30 RND1 VSTM5 HMMR BUB1B GPR137C PCDHGA1 LGALS9C GSDMA RAD51 FBN1 SLC35B2 DUOX2 TBX21 TP53I11 CD300LB RYR1 ARHGAP20 CNTNAP1 MYH15 CLEC3B GPR84 SCGB3A2 LCN15 LRRC49 MYCN DUS2 MICAL2 GPC2 PDGFA PLD4 TNS4 MPST ABRACL ASB13 PLPP5 MCF2 CTLA4 JUP SLCO4A1 ADRA2B ZDHHC14 CD69 GPR183 GPX1 CEP170B TROAP PHACTR1 MS4A14 DNASE1L3 DERL3 CTF1 ZMYND12 ACP3 ADA RAB37 TIGIT GADD45G GNG8 VXN FCRL2 ETV5 RSPO1 NPTX1 AHNAK2 RCBTB2 LCN6 GCM1 KCNMB4 SLC4A1 MARVELD1 SLC4A11 GPR34 HRK EAF2 CLDN4 MMP17 PLVAP SBK1 CRACR2B SLAMF7 PTMS ARSG PPEF1 CHRNA7 PDK4 ZDHHC19 EPHX3 CKS2 CDKN2C NCF2 MTHFD2 ZC3H12B RGS10 LRG1 EGR2 ANKRD13B CYP2W1 H1-5 NAB2 HID1 E2F1 NQO1 BAIAP3 TMEM176B CHEK2 CD276 ADAP1 SLC35G6 CLDN7 FAM81A DEPP1 LGR6 TKTL1 CES4A PHLDB1 TC2N TXNRD3 ACP5 FAIM2 TNF EPB41L4A PLCD3 TMEM31 SPMIP7 SMIM14 PAQR4 RCN1 ADAM8 WNT10B ZP1 PLA1A CAV1 PKIB MYC GEM MS4A4E PKIG HAPLN3 CFAP263 RIMS3 AKAP6 RASAL1 ARHGEF40 PYCR1 RHBDL1 KBTBD8 SLC14A1 NTNG1 KL SLC37A2 CMTM3 FABP5 BACE2 PIF1 HACD1 TLE6 HOMER2 CAVIN1 LTA DYSF TMEM89 TMEM108 ITGAD TP53INP2 BTBD19 NPM3 APOBEC3H RASGRP3 SLC25A19 ASPM RTN2 TAGLN CD99 FXYD7 DNAJC5B ANKRD6 LILRA1 TMEM156 TLR10 ITGB2 HSF4 IL10 MSTN SYNGR1 DIXDC1 DIAPH3 F5 CCL5 PCDHB14 CXCL10 TFDP1 CD300LF ARPC1B BNIP5 CD151 MELK SAMD7 DBI SLC2A14 SPTA1 PDCD1 TYMS HCST UGT2B15 CDC25A DNAI3 EDN3 AREG FTCDNL1 H2AC16 MFAP4 LCN8 FMO1 PTGIR ANXA4 RIMBP3 DIPK1B PNOC RND2 BSPRY KREMEN2 EPOP CST7 CFAP251 CDCA7 LRRN3 KCNK9 RAB38 IFIT3 EFCAB12 SRGN PRORP CYGB APOD LGI4 KCNQ5 LRRC66 MDK SEMA7A HMOX1 C1QTNF9B ABHD12B FCRL3 NIBAN1 NWD1 ZSCAN20 AGMAT RRM2 CD101 CPT1C CYP27B1 PNMA6A GPR160 SLC1A4 PLS1 TLDC2 MYO6 FXYD6 MGAT4B CASS4 C12orf42 PLA2G1B CLEC4C TNFRSF8 IL17RB LAG3 PRCD LRRIQ4 GNLY TMEM119 CASP12 MT1X FCGBP TPTE2 NT5M PLEKHH3 TLL2 ADAMTSL3 CD83
